Paper: PMC8693183 (part 2 of 3)
Source: Rummagene, which extracts columns of genes from supplementary tables. Genes are given as human symbols even where the study used another organism, and not in the table's order.

Column: Table_4.xlsx-Suppl_Table_4-Unnamed_1
Caption: phenotypic responses of fish to the toxic algae (high, moderate and low) (Figure 2A, **Supplementary Table 4**)  Click here for additional data file
Genes (1834): GTF3C5, CLDN1, NUP35, MRPL58, PKM, RPL3, BMS1, SLC25A33, INTS4, CAMP, PDE7A, TBP, LANCL1, HECA, CCL14, PML, TNFRSF9, BAX, R3HDM2, ZKSCAN1, KIF5C, CRIP2, GINM1, SLC39A1, ADD3, TAPBP, SEC24C, PERP, KCTD5, FCGBP, GIMAP6, FGG, LMOD3, MAP3K5, MAT2B, MN1, FBXO4, AP1AR, MOG, TXNIP, FAM20C, AIFM2, SRR, PRMT6, HES1, TUBA1A, BTD, ANKRD10, FLI1, DCUN1D5, PPP1R15B, ARPC1A, C1orf174, ANKH, CFTR, MRPL12, RAB25, METRNL, ALB, PRKAG1, TMPRSS11B, GNB2, IL12RB1, RAB31, BCL2L14, P2RX5, NEK1, NOCT, CCT6A, RPS17, KRT14, FLG2, LPAR6, ERRFI1, DCT, VAV1, MCF2L, TPM3, ZBTB16, AKIRIN1, EVA1C, IFITM3, TF, RND3, LACTB2, ABL1, ZNF471, UAP1, EXOSC6, TOE1, TSPAN4, ELOVL7, CA8, S100P, ATP1A1, HLA-C, SUSD3, KIRREL3, DHRS3, TGM2, CRABP2, SOX14, TRIM13, HSPE1, PSMB4, PGAM2, ZSWIM6, NHS, FZD8, FMN1, SPINK2, PENK, CD200, LMO4, CPOX, EPHA2, CNIH1, ITGA6, GUSB, F2, TRAF3, SLC5A3, IGFBP6, AHNAK, GTF2H2, MTF1, NEURL1B, SMAD3, SGSH, NDEL1, SLC60A1, PTK2B, THAP12, SYK, LEO1, RBMX, LBP, CTU2, GSN, CHAC1, FRAT2, DAPK3, CCDC78, SH3BP4, SASH1, SF3A2, CRIP3, KDM5C, ALCAM, GAPDH, KRT16, RMP64, MAT2A, PARN, FRRS1, CDO1, SULT1C4, CASP10, VKORC1L1, HSPA4, LTB, GLUL, BOLA2B, APOO, PLAC8, SRRM2, TNFAIP6, ST6GALNAC1, RNF144B, BCKDK, DENND3, SPINT2, TIPARP, SSC5D, PTPRA, DDA1, ETNPPL, CRB3, RGS2, CNPY2, CORO1C, HES6, LEP, SRA1, PPP3R1, PPP2CA, JTB, UMOD, RPL23, C9orf72, DNAJB14, KLHL6, DEF6, CLP1, STXBP2, SPATA22, TAB3, GRAMD1C, SNRPB2, NT5C3A, RTN4, CTDSP2, ADGRF1, GTPBP2, MBD3, PTPRF, PODXL, ZNF22, C7, ADAM23, SOCS5, PEDS1, TMEM221, TOB1, EIF4A2, CSNK1E, MORN3, ABHD2, LRRC3B, ERMAP, CES1, HSF2, DYNC1I1, NT5C1B, ATG7, WDR12, SLC2A13, HECTD1, TIMP2, DGAT1, UQCRFS1, ST6GALNAC2, PROM2, UQCRH, LGALS1, NCBP1, EHMT2, B3GNT5, RTL9, ALDOA, TMBIM6, IL16, CFHR4, ARG2, BCL7B, SERPINA1, RBM39, CHTOP, AGMAT, ACADS, AVPR1A, POLDIP3, TCF20, SHH, MOB1B, HAGH, PRKN, NIPSNAP2, GK, ABR, ADRM1, GPS1, HSPB8, ANGPTL2, BAG6, PLPP1, ABCB4, MPST, H3-3A, RPL8, H1-10, BCL2L1, PDK2, RNF182, GSTP1, PRELID3B, RRM2, TBX3, MGAT1, BMI1, SLC66A1, ETNK1, AXIN2, CCN2, NCAN, AKIRIN2, ZNF462, INPP1, PPP4R3B, TBCB, TRABD, SINHCAF, LIAT1, DKC1, PSMB9, PRPS1, DCN, OSGEP, HPD, PDPK1, PBLD, SIN3A, TWIST1, MTHFD2, CDK17, HUS1, IL1RAPL1, CASP3, CEACAM1, ATP5F1A, ANAPC5, RETREG2, C6orf136, AGR3, CFD, FBXL3, GIMAP7, SLK, TNXB, RHAG, TRMT10A, MMP13, MED19, CDC16, EXOSC1, HMOX1, RAP2B, BTBD3, SNF8, FGL2, BTN2A1, ARPC5L, CCDC18, HOXA11, RNF34, ARRDC3, SOCS1, POLR3E, NPM1, CEBPB, GTF2IRD2B, HNRNPR, FSCB, ZNRD2, RACK1, KRT8, POLR2A, PPP4R1, MAP1LC3B, ZBTB22, SAMD9L, DAAM1, SLC38A2, USP2, PRR27, TRIM16, ADM, LY75, F10, STUB1, CRISPLD2, NOP58, PRKCH, CXCL2, BBOX1, PCF11, PYGM, DPT, RBP4, DENND5B, C8B, IL7R, PIK3R5, CD46, PAQR8, AFF3, GPR18, MUC16, DYNLL2, DLL3, DYNC1H1, ASPM, TRIM69, THOC3, GPR141, OGFOD3, POLD2, FUCA1, HK1, HRNR, SERPINB1, ANXA13, CHIA, C1QL2, RAB1A, EOMES, KANSL2, LBH, CP, AGO2, AMFR, DUSP22, ABCB8, KRT15, HINT3, GOLGA6L6, CSF3, GPR157, CHRNA9, MLLT1, SLC71A1, AHR, TBCC, ALDH5A1, DPP9, JAZF1, REEP3, PPP6R3, USP18, TP63, TAPT1, RAD21, ZNF628, HOXA7, NAT10, DDIT4, HCAR2, SNAI1, MPL, PIF1, CAB39, KIF2C, PLEKHB2, CCNJ, B3GALT2, MIA3, STIP1, TNK2, NT5DC2, SMIM11, BACE2, OLFM1, CDV3, BBX, GID4, ABRA, ARL15, TMEM163, PINK1, IL1B, TUSC2, BACC1, CCL3L3, ARRDC2, EIF1, PRDX2, PCGF6, CXCL8, MAP1B, SGMS2, ANXA2, IFNA2, TLR5, SLC2A1, POLR1B, ITIH3, RASEF, UBE2D2, ACOX1, INO80E, RNF212, HSPA4L, MCM4, FASN, AGPAT4, TAX1BP3, H2AC12, PCDHA7, SNX24, ZMIZ2, SLC17A5, ZNF135, THAP1, SFT2D2, TRIM28, MRPL57, ARL5B, PRXL2B, ATG16L1, C8G, KRTAP10-10, BNIP3, CXCL12, CCNA2, RGS5, ENDOD1, MINDY4, FAM47C, GJA1, BMP4, GOLM2, PLSCR1, CD274, RBP1, SSH2, LITAF, NLRX1, NHERF1, ANTXR2, DNAJC5, MLKL, VIPR2, CYP2F1, VIP, BAZ2A, RER1, RPL7L1, IFITM5, ST6GALNAC6, ZKSCAN4, EIF5, CXCR4, WDR26, FUCA2, RHOA, HSCB, ZNF235, HACD2, ATOX1, BLVRB, CTSZ, RERGL, TNC, COL28A1, PMP22, SOX3, SNAP25, CFB, MYO9B, COX7C, TYSND1, ATP1A3, TMEM179B, RAB11FIP4, PABPC1, YWHAB, ANKLE2, GLIPR2, FAHD1, TMEM167B, FBXW7, CHCHD4, ZNF729, RAB4A, CERK, ZFAND3, TUBA1B, TIMM29, TBCK, ANGPT2, TRIM39, KPNA2, DR1, GDA, SPRYD3, LALBA, PIK3AP1, SOSTDC1, GTF2A1, TYRO3, PRKAB1, MGST1, VPS37B, HOXB3, MOSPD2, CANT1, TMC5, ITPK1, RNF10, SNAP47, REXO1, FNBP1L, CITED2, MARVELD1, AKTIP, IKZF2, MTTP, P2RY8, GMPPA, LSM14A, PRKD3, MANF, GCNT7, EEF2KMT, PIK3IP1, OGFR, THBS2, MLH3, ETF1, MCM6, ARHGAP27, IFRD1, C1GALT1, KRT17, EIF4G1, HNRNPU, PNN, GPA33, MYC, GET1, IGLL5, GYG1, CASTOR1, CCDC86, SRPRB, TOP2A, POT1, LONP2, CKS1B, CISH, KLF6, DUSP5, ARL2BP, SH3BGRL3, LY75-CD302, EHD4, PTGIS, LCK, MMP19, KAT2B, APEH, GADD45A, PPAN, TAMALIN, ANAPC7, CLDN15, FERMT1, INPP5A, TRIM62, TMEM179, ZNF143, RBM25, RAD1, CACNG1, ZNF146, SGK1, IL21R, ZBTB1, DENND4C, EIF4E, C2orf76, SULT2B1, ZNF737, PLEC, FARSB, ZNF211, PTPN11, ANP32E, CD28, LHX8, ACSBG2, SDS, FUNDC1, PIEZO2, IP6K2, CCDC186, ALDH18A1, BTG3, FAF2, SLC16A8, ACSL4, ZBED8, SEC61G, CDK4, GRM8, PLA2G12A, ZHX1, ST3GAL1, PDZD11, RCC2, HACE1, CZIB, RBL2, TST, TPST1, TBL3, ANXA11, SDC4, IGLL1, FAXDC2, GREM1, TPI1, ATRX, GAS2, COG3, VCAM1, CYP27A1, CENPI, PGBD4, C1QTNF2, GINS3, CTBP1, PDXK, ARL4C, ITGB1, C4BPA, RPLP0, ELL, HAMP, ASGR2, CYP2J2, DSP, G3BP1, ETS2, APOA4, TBCCD1, EPDR1, NUCKS1, GNB1L, CCNL1, NCAPD2, NCDN, PKNOX1, MUC2, PIGW, NOP56, ACY3, ATP7B, FXYD6, HNRNPK, PLS3, PRPS2, TRAF1, PLAC8L1, ADAM19, NSRP1, TMEM53, CTCF, MFSD6, GPSM2, ZHX2, ATP5MC3, TTC8, CHD1, PRKD2, PNKP, PC, NTPCR, NKX3-1, FABP1, DMBT1, ACBD3, OSBPL10, SUOX, NABP1, GPX2, PIP5K1B, PFKFB3, RNF146, BET1L, HSPA8, AGT, CRACR2A, GPM6B, PHOSPHO1, SUGT1, RC3H2, F13B, ESRRG, CAT, CD55, PA2G4, JUNB, GBA2, HOXD3, TOP1, UBL7, CLDN4, MYL6, MET, GNPNAT1, ACKR3, SEC24A, LSM2, CCL7, PNP, HSPA5, COL12A1, TIMM23, CCL19, SPINT1, NID1, MYLK, FOXP3, LARP6, NPIPB3, LAMP2, ERLIN2, MCM10, LYVE1, ADAMTS1, PAPSS2, TKT, SSR3, SESN1, TIMP3, ZNF774, CCN1, GADD45B, PFN2, FBXL15, IER5, PHGR1, CAPN10, PHLDA2, ARL9, NCOR1, TENT4B, DNMT3B, JUN, FAM13B, GATA3, HSD17B14, MDH1, ANXA1, CRYGB, DLG3, ARMH1, STXBP1, SEMA3D, MAP4K4, AMN1, TBL1XR1, ELAC1, SYTL2, CD99, AGO3, MFSD2A, CPNE2, IL11, NYNRIN, CTSS, HRAS, RUVBL1, IVNS1ABP, GMNN, RAB20, ELAPOR2, RASGEF1B, NUDT18, VEGFA, ARHGAP12, PTS, SLC26A5, SPRYD4, NSF, ENTPD4, PACSIN3, RPRD1B, SERBP1, CD81, NIFK, DDR2, BLOC1S5, MLLT11, F5, RHOB, CCND2, DUS4L, CFAP20, SLC3A2, CSF2RB, PRB3, AEN, SRRM1, NOS2, SH3GL3, DFFB, MYCBP, RNF121, KGD4, FAM219B, ENPP4, CIRBP, FOS, MARCKSL1, ANGPTL4, SHROOM2, TLR3, IDI1, FAM3C, NACA, ADGRE3, FAM204A, TWF2, PTBP1, CFAP119, LPL, RNF111, ABHD10, MARCHF3, MIOS, CCDC3, UMPS, AGGF1, YLPM1, KRTAP12-2, NIF3L1, IFI44, NIPAL1, PPM1K, G3BP2, NDRG1, CHMP2B, DNA2, GALNT5, MPI, CCL16, BHLHE22, TLCD4, CLDN7, ACTN4, MAFB, ABCF3, BCL3, MAGI1, RRBP1, FGFR2, ARF1, RSRC2, NDFIP2, POLE2, ENKUR, BRIX1, NSG1, F3, ATP6V0E1, RGS14, ANKRD28, CTLA4, SENP6, TM2D2, CLIC2, NFE2L1, GALNT18, TACSTD2, SDSL, IQSEC1, SRI, ATP2A1, VPS72, COLEC12, THOC1, C1QTNF3, APOC2, RNF139, SLC7A2, AAR2, UBE3A, MAP2K2, FCRL6, PRPF6, HSBP1, ARL4A, HIF1A, ABHD17B, PSMG2, DNMT3A, MAPK13, PDZD8, ANGPTL7, LEPR, HNRNPA0, COX6C, NPPA, POGLUT3, HSP90AA1, ABCG2, WDPCP, ZNF771, MORF4L1, ACOX3, HLA-B, G6PC3, PTGDR2, CD53, CCNE2, PRMT1, ARFRP1, RARS2, GCLM, BHMT, MBD2, TRIM14, PTGR1, RYR1, CCL20, CRY1, H1-0, CYTH4, PTGS2, PHGDH, CA2, DNAJA4, GGPS1, PPP1R3C, CRHBP, BRINP3, UCHL5, GOLT1B, GNA13, CXCL14, POLR3D, MFSD6L, CH25H, PDIA4, PIGG, CUZD1, SIKE1, DUSP2, PPHLN1, UMODL1, ZG16, CLPX, CLEC11A, CEP250, WNT11, SUPT6H, RPF2, KRTAP9-1, FAU, SNCG, TRAM2, ZNF708, SCRT2, STN1, KLF2, NKX2-1, VPS26B, CWC27, EPS8L2, CLEC17A, SLC39A7, BRF2, PMCH, ZNF214, REM2, AMD1, RBM11, ALPL, HSF1, LRRC58, CLEC4E, NPTX1, SLC51A, CCDC82, DPY30, RDH5, PRSS23, SLBP, NCEH1, FOXI1, PPP2CB, FAM135A, HSPA1B, PAX1, RPL26, TNFRSF6B, ARF5, MID1IP1, RPS20, GJB1, ATP2A2, SLC25A22, KLF11, HNRNPL, DDIT4L, ARMC7, TRAF5, ZPR1, RIPK3, VCP, FNTA, GLI2, SLC14A2, PZP, DNASE1L3, RRS1, EPPK1, ZNF180, CRK, ERN1, CHPF2, TAF5, EIF4G3, BIN2, PRXL2A, RAB11A, HEXIM1, STK26, CDC34, AP5B1, SAT1, C7orf25, SOX9, UBTD1, FAM89A, CXCL10, TRAF6, INAVA, PHETA1, KIF18A, IFIT5, FDX1, SETD9, CCDC127, CEP295, GGT5, MUC7, STK35, UGDH, IL1R2, ATF7, CCND1, DNAJB5, NAAA, ESR1, ATXN7L3, NRG1, TGM1, DHRS4, DDOST, TTC9C, ESCO1, NUB1, ARHGAP24, LRRC8C, COL11A1, GRTP1, CCR9, DDX18, SMIM12, POLD4, ORC4, SLC25A12, CHST15, PSG8, MAK, RHBG, SSH1, RPS27L, KIF20A, SYCE2, WBP1, POPDC3, RANBP2, TAGLN2, TNRC6A, ZNF140, IRGC, THPO, PSMB8, FIP1L1, ATP2B1, GBP1, ARHGEF16, CFAP206, HBB, MMP3, DDX4, PEA15, ELOVL1, HDDC3, XPOT, FAM117B, IPO4, GNL3, TIMM44, GATAD1, EXOC1, EIF1B, DTX3L, IL15RA, OSBPL6, PFKFB4, TARDBP, LYPLA2, TUBB4B, NSUN5, BCL11A, PSAP, SRGAP3, RHOF, PPA1, ACOT7, RPS23, RPS16, TMIGD2, HSPA13, LPXN, LTB4R, CD300LF, PPRC1, CEP20, CTF1, TONSL, CR1, PDE4B, NT5C2, HEBP2, OXSR1, IPO7, NAPG, HBZ, CLK4, MPHOSPH6, IRF2, ANP32B, MYL11, CREBBP, SPATA31H1, LARP1, APOA2, BTG1, LRRC49, EGLN3, DNAJC5B, TRIM54, RAPGEF2, GIN1, DVL2, HADHA, CD2, IPMK, NFKB1, YRDC, DDX3X, RASSF8, PDCD6, COMMD1, MVP, IGF1, COPS7B, TXNRD1, TMEM120B, GLS, ZFP64, WEE1, TFPI2, MAPK6, GSTCD, CYP7A1, PGA5, HMGCS1, CSRP3, PRSS27, ATP1B1, TNS4, BRWD1, LMNA, ZNF436, COTL1, SGTA, ALAS1, RND2, MCM5, CBR1, GGA1, SMOX, CA12, GRK5, TCAP, IRF2BP1, PERM1, ITSN1, COL4A5, CDA, TLE1, GBP3, UBE2R2, SRF, VGLL4, NOP2, TMEM68, ZFYVE9, UBE2B, RAB7A, PITPNA, SEC23B, FBLIM1, SMAP1, SETDB2, HAUS5, EEPD1, STAC3, LIMA1, CAMK2N2, UTP4, SNAP91, LSM11, HSPA9, SMIM13, DHX57, ANKRD9, FN1, CTNNBIP1, CD1C, EMILIN2, RNASEK, GGA3, IMPDH1, FUBP1, RBM45, YWHAZ, PDLIM1, PDLIM4, TRIM63, DCAF13, TTC31, COL14A1, SCAMP2, CCNB1, TPX2, HACL2, TAL1, TRPM7, CRISP3, MED25, ATF3, B3GAT2, SPIN1, UGT1A6, KPTN, CERS5, GBA3, VPS8, PRPF4, RGS21, LAMB2, SERPINB6, SNU13, PEX13, SCIN, EIF1AX, SOCS3, ZNF341, IL1RAPL2, KLHDC3, PRKRA, SSB, SOCS7, CD40, TRIM25, ATP23, PEX26, RAP1B, RNF41, PIR, TAP1, MOCS1, RBP2, CXCR2, KIF16B, SPINDOC, ZMYM3, FITM2, NLRP1, BLCAP, NUDT8, AKR1B1, RAC1, MAG, RAB14, KALRN, MTRR, GAS7, CDC5L, CXCR1, ASL, PUS7, TM9SF2, CD84, PEX1, EEF1E1, WDSUB1, HOXB13, MPEG1, UBAC2, SPCS3, SLC6A6, JUP, BDNF, TNFSF10, TIMM8A, EVA1B, CLASP1, HLF, NTF4, MAPT, MCL1, RBBP6, COXFA4L2, DKK4, TSPAN33, CTSF, LAMC1, SLC12A4, CD68, USP4, CHERP, WDR77, YWHAG, HEATR1, EIF4A3, TMEM127, EFHD2, ARHGAP45, DNAL4, DTX3, MYCL, TMEM218, ETS1, HMCN1, RRP12, TUBA1C, AMPD1, CTSO, GIMAP8, FOXA2, RNH1, ITFG2, EPB41L2, GBGT1, SERPINE1, CDK2AP2, CPT1A, ABCF2, CHN2, LRRN4, SHOX, ZNF644, PIM3, CSF2, GTF2B, IL12B, DENND2D, CD248, HP1BP3, PLIN2, FSTL3, EMP2, MYOC, HBA1, WDR76, PIK3CG, FIBIN, LAMA3, MOGAT2, BATF, LSR, NRN1, FASTKD5, TBX15, BRD7, FGFBP1, MKRN2, CNTN1, WDR20, STK17A, ZNF185, CSTB, SLC20A1, HDAC3, ODC1, STEAP3, CEBPD, CLIC4, EXOC3L2, KIF20B, RHCG, DHRS4L2, PPP1R9A, PM20D2, SKA2, MATR3, EIF3J, CD22, ACTC1, SEC61A1, DUSP14, AMBP, SAA2, ADCYAP1, SPATA13, GFPT1, BNIP3L, CEP78, HERPUD1, HSD3B7, IL10, CHMP4B, IL20RA, TNIP1, NTAQ1, GEMIN4, ABCC4, C7orf57, PLK3, TBC1D4, TSLIG1, PCDHGC4, ZNF79, TRIO, FADS2, MUC5B, FABP6, PPDPF, SPART, DCTPP1, RFC3, CCN4, CDC42SE2, PPARD, MXRA5, ZFP36L1, PPP1R3B, GPR180, FRK, PCMT1, GRP, HSPD1, NPDC1, NSMCE4A, CSF3R, PLCXD1, TMEM59, COQ10B, PDXP, IRF1, BCL6, C5AR1, TMPRSS4, ASB14, ACTA1, MGAT3, HPX, PLEK2, ATXN2, CDKN1C, NUAK2, NKX3-2, LEAP2, EIF2S1, MTMR6, COX6B1, MIEN1, CIMAP1A, BORCS8, ZFP36L2, VPS33A, TG, TRNAU1AP, TRIM47, CMKLR1, BICDL1, NRG4, APLP1, MAFF, CEP97, UTP25, ZFAND5, ELF2, SMYD1, ITM2C, SMTN, SAR1A, ADGRL2, MED24, AFMID, JUND, MEF2A, NFKBIA, RDH12, RNF40, MTAP, RRP9, CASP9, DDX5, CNN2, FKBP11, POU2AF1, HMGB3, SLC30A4, ZNF568, ERO1A, PRL, TRPV6, CHID1, DLX1, CPLANE2, ZNF778, IL6R, CIDEC, MYO18B, LIPG, AKT2, CKM, BTLA, SLC35A1, NUPR1, FOXD3, SLC25A17, CD83, ZWINT, SREBF1, DUSP18, TRAPPC13, RAB9A, RPL36A, RAC2, ACADL, MMP9, HTATSF1, MSX1, FYRD1, ZFC3H1, TAP2, LCMT1, KIFC1, SIK2, SULT1C3, ZNF205, CCDC40, ABCE1, MYOM1, WASL, CTPS1, SOCS4, DHRS13, LECT2, POF1B, C6orf58, SLC30A1, CKB, CPSF2, EEF1A1, NAALAD2, TSKU, FAM107B, BRD2, FOSL2, LDB3, CASP8, MFAP1, THBS1, SWAP70, INKA1, MRTFA, CABIN1, IL2RG, PEF1, TSPAN13, BNIP1, SRSF7, AVP, SMCO4, ELP1, C15orf61, LRMDA, PARP12, BCO2, PSPH, MX1, GRB2, TKTL2, UBAP1, IL4, FAH, NDUFAF4, FOXL2, IER2, CDKN1B, HIRIP3, RASL11B, SP5, SOX2, TMEM161A, RPN2, ULK2, FTH1, RPP30, F2RL1, GOLGA6L2, PRUNE2, SMO, RGS16, SLC9A3, GNL2, GADL1, COG7, TRIM23, SEPTIN8, TRPC1, UBE3C, MUC21, SPACA4, FOSB, SPTBN1, PDHA1, TLN2, TECR, GABARAPL2, CBS, ANG, PNPLA4, STAU2, DBI, PYCARD, ATF4, BRCC3, NCAPG, PLEKHG5, CDC42EP5, KIAA1191, ID1, DICER1, IL17A, NBN, CDCA7, SERPINE2, TMED10, NARF, ACSL6, RPL36, HSP90AB1, MRPS7, DNAJC17, SAXO4, TSC22D3, RSL1D1, ABCB11, SULT6B1, IRF6, SOS1, IFI44L, RGS1, MLF1, OPTN, PRMT9, UBA1, SHBG, RASD1, DNAJB9, BAG4, OARD1, CNFN, PCSK2, ANAPC15, CFL2, CRYZ, ANAPC16, PRG4, CYRIA, AFG3L2, UQCR10, C1QBP, UBALD1, MEAF6, SLC5A1, AQP4, SLTM, MAFK, BTG2, MCM2, BBS5, CYCS, PEX10, WDR43, TCAIM, TUBB3, NIP7, TWIST2, IPCEF1, SMU1, LSM14B, FKBP1A, CYP1A1, ACVR1B, COG4, EHD3, MTUS1, FOXB1, YAF2, MEGF6, TNNT2, DEPDC5, SPAG6, SOCS2, TPD52L1, SVOP, ZNF770, RBM4, TOM1, SMARCB1, PGLYRP2, MBL2, IL10RB, ZP3, EGFL7, STOML2, CRYAB, ZNF577, MTOR, SGK3, GPI, R3HDM4, RGS12, HMGCR, MSI2, ADRB1, DLG1, SLC2A4, RSPH6A, SYT12, MED26, TOMM20, APEX1, ZNF501, TMPRSS13, COX8A, CORO2A, UCK2, PLA2G4B, CEL

Column: Table_1.xlsx-Suppl_Table_1-Unnamed_6
Caption: mapped to human orthologs to enhance the functional analysis of gene expression (Table 2, **Supplementary Tables 1**)  Click here for additional data file
Genes (1476): TRAF6, RAC2, CBS, TUBA1B, ZBTB22, TRAF3, AHR, AAR2, BMP4, DNAJB5, TARDBP, CRYZ, PBLD, KIF5C, MRPS7, MR1, TIPARP, EIF1AX, RGS2, ENKUR, UAP1, STIP1, PTRH1, ENPP4, GADD45B, CFAP119, AFG3L2, VEGFA, CXCR4, ACTC1, SGSH, KRT16, TMEM163, PSAP, HSP90AA1, LMOD3, TMEM221, IFITM5, FAH, DPT, RBM25, EPS8L2, LPXN, HSPA4L, TTC8, OGFR, SOSTDC1, FOSL2, CD22, LBH, ARPC1A, PPP2CA, CD40, NIP7, IL1R2, THBS1, MRTFA, THOC3, OPTN, ELAPOR2, PFKFB3, SH3GL3, HMOX1, IL1RAPL1, TIMP2, NCOR1, HSBP1, DKC1, RHOB, ARHGAP27, TUBB, ANKRD9, KLHL6, GSN, MIA3, CLK4, NPTX1, IFITM3, GLI2, ZNF211, IFI44, ZFP36L2, SERPINB6, CTSO, IL16, CHN2, UTP25, ZBTB1, ZNF22, RAB20, ATF3, LANCL1, NCBP1, HECTD1, DNAL4, COL4A5, SMO, TF, COX8A, IRF6, CENPI, DYNLL2, LSM14B, VPS37B, NSRP1, ZNF135, VCP, LINGO3, TXNRD1, BACC1, TRIM54, ARHGAP24, VIPR2, TM2D2, CPT1A, PSMB4, WBP1, C9orf72, KRT17, CD55, ZNF140, MORN3, ARF1, NCEH1, FCRL6, LPL, GDA, LARP1, FAM3C, SOX14, ARL5B, DCTPP1, ATP5MC3, SMIM12, RGS16, GCNT7, TPD52L1, IGFBP6, UBE2B, PRG4, TMEM179, APEH, NR0B1, DMBT1, TUBB4B, LTB4R, SGK3, RNF144B, CISH, NSUN5, MX1, WDR43, MAP1B, BMI1, CTF1, SAA2, ZFC3H1, MTAP, TUBB3, CZIB, CSTB, MSI2, ELF2, DLL3, IL2RG, HECA, FARSB, CD274, CYP2F1, COL11A1, RBM39, ANP32E, P2RX5, ANGPT2, TMED10, BACE2, RRM2, TAP2, LEAP2, SLC16A8, CCL3L3, LYPLA2, CTPS1, AKR1B1, PHLDA2, CUZD1, ETNPPL, NABP1, PRDX2, AFMID, NRN1, TAB3, CHPF2, TOB1, INPP1, MED19, GATA3, CHMP4B, FAM13B, ZNF577, FAM107B, TNRC6A, NUAK2, GRTP1, RSRC2, PTPRF, PRSS27, C2orf76, GIN1, TOE1, TMEM127, RDH5, STXBP6, TPI1, MAPK13, PPP4R3B, YAF2, POF1B, HNRNPK, LCK, PLK3, LY75, MCM6, ADGRL2, FOXB1, TBX3, H1-0, ARRDC3, MANF, TBC1D4, ANTXR2, TNS4, TXNIP, TRIM69, RHCG, MTF1, P2RY8, IQSEC1, GUSB, WDR77, DDA1, UBE2D2, SLC2A1, IPCEF1, LIMA1, GTF3C5, PMCH, AIFM2, NCDN, ABHD2, GNB2, ABCB8, FAHD1, TMEM120B, GINS3, CPNE2, ID1, MYCL, CXCL12, UBAP1, NAPG, ABCG2, PLAC8L1, C1QL2, MTRR, RCC2, GIMAP7, ELOVL1, ALDH5A1, MYL6, ZFAND3, DUSP2, ABCC4, CERS5, JUN, SLC71A1, SUPT6H, SLC66A1, ACVR1B, GPSM2, SCAMP2, PLEK2, KIF20A, HOXB3, HOXA7, GEMIN4, CRISPLD2, KRT8, SAXO4, TRIM14, CSRP3, GABARAPL2, RAB1A, NACA, HES1, BBS5, BRINP3, CLASP1, PRKD2, SIK2, MUC7, RTL9, LPAR6, UBE3A, KRTAP12-2, CLDN7, ABHD10, ITGB1, COG4, PFN2, SUSD3, ARL2BP, ANAPC5, ADCYAP1, RAD21, OLFM1, EVA1C, C4BPA, R3HDM4, BHLHE22, LAMP2, VIP, MLH3, COLEC12, LIPG, GPR141, CHST15, ITGA6, BTN2A1, CFTR, USP18, PIK3R5, BRD7, TAP1, ZNF185, ESRRG, UTP4, ANKRD10, NRG1, DPP9, STXBP2, SLC26A5, KANSL2, ANXA13, RAB7A, NLRP1, BTG1, TONSL, SMIM11, HACD2, ADAM23, ABL1, SAT1, MAT2A, PNKP, BRD2, ARPC5L, CHTOP, HSCB, TBL1XR1, ACBD3, NUDT18, JUP, HSPA8, CDCA7, ZNF568, BNIP3L, ARMH1, DDIT4L, PIK3AP1, MEAF6, PLAC8, TIMP3, IGF1, CLIC4, NTPCR, CXCL10, NFE2L1, OGFOD3, GTPBP2, RPL36, RC3H2, DNAJC17, PMP22, CEP78, FOXI1, MIEN1, UBTD1, PROM2, ZNF737, ATP1A1, ASGR2, SYK, PERM1, APOA2, CCL7, MYLK, ACKR3, PDXP, SSH1, HLA-C, DUSP5, CD28, EPHA2, IFRD1, MCM5, TRAF5, BET1L, MAT2B, CCNA2, ALCAM, MCM4, PRMT6, SH3BP4, ATG7, DNAJA4, LHX8, DDX4, CCNL1, FAM47C, STXBP1, DNAJB14, DLG1, HIF1A, DHRS4L2, ATP6V0E1, LALBA, FUCA2, C7, PCDHA7, RNH1, GTF2H2, DUSP18, PPP1R9A, CCDC3, CCNJ, FIP1L1, RGS12, UQCR10, PIEZO2, LBP, HUS1, SULT6B1, ACADS, IL10RB, RACK1, BATF, TWIST2, RPN2, IRGC, KRT14, NSF, PML, BTG2, SEC24C, PDE4B, BLCAP, HSF1, ST3GAL1, MGAT3, AMPD1, MMP13, FZD8, MEGF6, SPATA13, HSPA1B, PLEKHB2, SNU13, SHBG, ALAS1, FUCA1, NUPR1, TSKU, IL20RA, NFKBIA, RAP2B, DHRS3, STOML2, TAL1, TMPRSS11B, ABCB11, RBMX, FGL2, KIFC1, EVA1B, HSPA13, CASP10, MN1, DAAM1, PSMG2, IL15RA, COXFA4L2, IL1RAPL2, PTGIS, CAPN10, THOC1, ARRDC2, ARFRP1, BCL3, VPS8, IRF2, CRIP2, MOSPD2, PRPF4, RNF111, CSF3, CCDC82, RETREG2, RPF2, EEF2KMT, MCL1, LDB3, HDAC3, RUVBL1, WDR76, SLC35A1, GPS1, ALDOA, HCAR2, UQCRFS1, ATF7, GID4, PABPC1, BCL6, SOCS2, CIRBP, CEP250, SPTBN1, SDC4, CD2, GIMAP6, BNIP3, SLC12A4, CCND2, C1GALT1, IPO7, ATXN2, SDS, CRACR2A, NT5C1B, PRMT9, H1-10, PPP4R1, NBN, MRPL57, EEF1A1, ANP32B, CA12, TMPRSS4, PGA5, PPA1, PIM3, MBD3, RBBP6, ACOX1, PLPP1, CACNG1, EPB41L2, MAP1LC3B, FRRS1, EEF1E1, F3, C15orf61, ASL, PPM1K, RRP12, PEX10, COL28A1, UBE3C, SYCE2, CYCS, SERPINB1, HSPD1, PACSIN3, LAMA3, POLE2, FTH1, BAG6, MPEG1, RIPK3, RAD1, EIF1B, TAX1BP3, COQ10B, BDNF, MUC16, ZWINT, LTB, DCAF13, ZMYM3, TMEM179B, NDRG1, IPMK, GBGT1, ARMC7, LAMC1, SLC5A3, EIF4G1, SMAP1, CFAP20, TBP, TLE1, B3GNT9, TMEM68, EEPD1, MED26, FAM204A, TRIM47, SPATA31H1, SLC9A3, CREBBP, TRIO, PRKD3, MED25, SEC23B, CA8, IGLL1, APOA4, NIPAL1, GGA3, CXCR2, ACOT7, SNRPB2, FAU, SUGT1, HADHA, FSTL3, MUC21, HK1, SLC2A4, KRT15, MIOS, GOLM2, HERPUD1, TBCCD1, FABP6, CFAP206, HDDC3, HRNR, POT1, COX6B1, SPART, YWHAB, CLIC2, CTLA4, ZKSCAN1, CASP9, CR1, RAB4A, PTGS2, KLF2, CCDC40, TRNAU1AP, TCAIM, CABIN1, ARHGEF16, C5AR1, ERO1A, TRIM16, MBL2, GRK5, IL10, NOCT, GNB1L, ZNF235, LRRC1, MDH1, GADD45A, DEPDC5, ZNF436, C8B, ACSL6, PRPF6, SGMS2, SLC39A7, ZFAND5, LCMT1, TRIM25, ZNF628, TMEM161A, YWHAZ, RAB14, AKT2, HSPA4, FLG2, MOGAT2, CORO2A, MPL, ULK2, PDXK, PUS7, SPCS3, PRUNE2, UCHL5, LITAF, SCN4A, TRAF1, POLR3D, PDCD6, ANKLE2, PTS, MAK, GRP, JUNB, HSD17B14, RBP2, CTDSP2, CDC42EP5, TM9SF2, GAPDH, AXIN2, NAALAD2, SPINK2, THAP12, ARL4C, STUB1, ANAPC15, SULT1C4, RSL1D1, REXO1, NSDHL, CDC34, KLF11, HEXIM1, HBB, TMBIM6, THAP1, HOXD3, FOXA2, BAZ2A, CNN2, C6orf136, BLOC1S5, RPL36A, SERBP1, PAPSS2, HTATSF1, MAFB, TKTL2, ACTN4, TNFSF10, FOXL2, EIF4A2, CSNK1E, CDA, NCAPD2, MBD2, IL11, SPINT1, PCGF6, CP, MUC2, ACTA1, ANXA1, HRAS, PLIN2, SOCS3, MLKL, CIMAP1A, PEA15, BTBD3, FRK, S100P, MMP3, HNRNPL, MFSD2A, RPRD1B, CERK, RMP64, EXOSC1, CORO1C, LEO1, SULT2B1, ABR, FCGBP, DNMT3A, GALNT18, SRF, PRSS23, CNIH1, CXCL2, MCM10, PIGW, PDLIM4, GLS, RPP30, ZNF471, FKBP1A, SINHCAF, MARVELD1, IL12B, SDSL, ZNF708, LONP2, CDV3, PSMB8, WNT11, SLC7A2, MGST1, INO80E, SNCG, TRPV6, SCAND3, ABRA, PGBD4, INKA1, ADRB1, NHERF1, RERGL, SLC51A, C1orf174, ABCB4, MSX1, ATP23, PDLIM1, VPS33A, WDR26, RASL11B, PYGM, RPLP0, CD1C, TTC9C, VKORC1L1, CASP3, HSP90AB1, PKNOX1, DNA2, NID1, WEE1, GOLT1B, SFT2D2, JUND, RBP1, ANAPC7, CDKN1B, SRGAP3, CLEC4E, RPL3, TNXB, NEURL1B, ETS2, STN1, TACSTD2, CHCHD4, ZBED8, RASEF, TCF20, GINM1, FABP1, MFSD6L, MAFK, SGK1, POPDC3, ELP1, PAX1, SPAG6, DCN, B3GALT2, AHNAK, ZBTB16, AP5B1, PRR27, ABHD17B, MOG, RAB31, KRTAP9-1, ZNF544, NAAA, GGPS1, TNK2, WDPCP, RHOF, TBCC, TLR3, SLTM, UMODL1, HPD, PIR, SRPRB, OSBPL6, PDZD11, F2RL1, ZNF774, TRIM63, ESCO1, ITM2C, FBXO4, ADM, MID1IP1, CYRIA, CRIP3, PPP6R3, APOO, MOB1B, AFF3, SRRM2, PGLYRP2, CPOX, DVL2, PTBP1, SPIN1, CD200, TYRO3, TUBA1C, KDM5C, HOXC13, SOX2, PITPNA, DYNC1I1, CCN2, RNF41, DDIT4, NIF3L1, VAMP8, ACSBG2, ST6GALNAC1, METRNL, SHH, SMYD1, RPS17, LEPR, EHD4, TSPAN4, PRXL2B, EPDR1, CXCR1, CTBP1, SWAP70, HP1BP3, ST6GALNAC2, VPS26B, TNNT2, CYP27A1, GNA13, TRABD, CRY1, CANT1, TENT4B, DDX5, CCDC186, THBS2, CDC16, SLC25A33, OSBPL10, HACE1, SMU1, KIAA1191, FASN, PPRC1, DBI, IL6R, DTX3, RAB11A, STK26, MMP9, DTX3L, RND3, SASH1, RNASEK, SERPINE1, ANPEP, FXYD6, TAPBP, GLIPR2, MCM2, PTGDR2, GTF2B, LRRC49, CLDN1, SOCS7, IRF1, EIF4G3, BICDL1, MORF4L1, EFHD2, OARD1, CCNE2, ATP2A1, TRIM23, NCAPG, CD99, SLC25A17, TLR5, INAVA, IER5, ANKRD28, ARG2, GK, SCIN, GADL1, GBA3, RGS1, ZSWIM6, SULT1C3, SPACA4, ANAPC16, SLC20A1, PRKCH, PRKRA, HNRNPA0, TSC22D3, ADD3, POLD2, HNRNPR, TGM1, APEX1, USP4, SNAP25, CASP8, CSF2, ACOX3, PTK2B, SEC61G, DDX3X, SUOX, GPR157, FERMT1, EXOC3L2, DNASE1L3, PSMB9, MTOR, FOSB, HMGCS1, B3GNT5, ZNF180, F13B, SLC60A1, SNAP47, BCL2L14, TAF5, SMIM13, KPNA2, PEF1, DPY30, TRIM13, TBCB, CRB3, NUDT8, SRSF7, PNPLA4, SNAI1, PNP, TMEM167B, RHBG, ODC1, CD46, RSPH6A, DENND2D, HOXB13, KCTD5, GPA33, HSF2, CNFN, TMEM218, TPX2, RGS14, NIPSNAP2, NEK1, TRIM39, CLPX, ATP1B1, NDEL1, AKIRIN1, TRMT10A, PNN, ANXA11, GJA1, CCR9, NDFIP2, GYG1, PPP1R3B, SLC39A1, LRRC58, AGR3, PEX1, BCL11A, CRYGB, RBM4, TIMM44, SEC24A, LSM2, ZNF462, BAG4, FGG, NR2F2, CMKLR1, ANXA2, IL4, CRISP3, BMS1, FITM2, LRRC8C, PIF1, CFB, TPM3, CFH, AGO3, RASD1, ZG16, RAB9A, PLA2G12A, G3BP1, GPM6B, TAGLN2, PCF11, FBLIM1, ATP5F1A, HNRNPU, INTS4, CA2, VGLL4, GRM8, ERLIN2, SSH2, SEPTIN8, TFPI2, ADGRF1, TIMM8A, HSPA9, MED24, MARCKSL1, ETF1, NPIPB3, GPX2, PHGDH, TMIGD2, IMPDH1, ZNF79, CYP2J2, CAMP, ASB14, ADAMTS1, TUSC2, PRMT1, SLC25A22, UGDH, RBM45, CYP1A1, TECR, TNFAIP6, EMP2, SYTL2, STK17A, SP5, DEF6, IFI44L, HINT3, MMP19, CCN4, CKM, UBA1, MAPK6, ACADL, LGALS1, NUB1, GAS7, ADAM19, HAMP, NHS, CCND1, GBA2, CHIA, ABCF2, SIN3A, PPP1R3C, TMEM59, EMILIN2, SOX9, CLDN4, NT5C3A, TAPT1, CNTN1, CEP295, EIF4A3, IL12RB1, CAT, PENK, C7orf57, ATP1A3, ETS1, RASGEF1B, CLEC11A, RASSF8, HSD3B7, SOCS1, SERPINE2, AEN, TBX15, TSPAN13, AMFR, FNTA, F5, PSPH, YWHAG, CYTH4, PA2G4, SETDB2, CHID1, AMBP, CD300LF, PDHA1, GLUL, RDH12, PLEKHG5, IER2, GSTP1, ZPR1, MACF1, HACL2, ETNK1, TNFRSF9, SEMA3D, ELL, SAMD9L, C3, STK35, ANKH, GPR18, ADGRE3, ALDH18A1, ANGPTL7, CKB, AGGF1, CDC42SE2, FADS2, TRIM62, FBXL3, LYVE1, COTL1, IRF2BP1, NTF4, LARP6, BCL2L1, SEC61A1, TG, CEBPB, RTL1, BBOX1, H2AC12, ZNF205, CSF2RB, FAM117B, PPP1R15B, FAXDC2, FGFR2, BCL7B, RGS21, FOS, C1QTNF2, TOP2A, DLX1, ENDOD1, ELOVL7, GTF2IRD2B, MGAT1, FAM20C, GMPPA, TSLIG1, NKX3-1, TGM2, GBP1, CHD1, ZBED5, SERPINA1, UMOD, UGT1A6, MLLT1, SMAD3, TNFRSF6B, PPHLN1, HMGB3, SREBF1, CASTOR1, ITPK1, SESN1, GNPNAT1, PHOSPHO1, LIAT1, CDK2AP2, LAMB2, BCKDK, ELAC1, MEF2A, FIBIN, TRPC1, SENP6, CIDEC, PRB3, TAMALIN, TST, CTNNBIP1, VAV1, ATXN7L3, ACSL4, NRG4, ATP2B1, MTTP, ERMAP, HPX, MYC, PRPS1, IFIT5, DR1, PPARD, TMPRSS13, MPST, PDZD8, MTHFD2, SRRM1, CRK, ZHX1, TEN1, KLF6, KALRN, SKA2, PLCXD1, DYNC1H1, MTUS1, PPP3R1, HMGCR, IVNS1ABP, NSMCE4A, CSF3R, EHMT2, DGAT1, ZNF644, GMNN, DHRS13, ARL15, ACY3, UCK2, BTG3, SNX24, STEAP3, CITED2, ZHX2, MET, TRIM28, COL12A1, PEG10, GATAD1, PCDHGC4, NT5C2, RGS5, GBP3, ST6GALNAC6, GRAMD1C, MTMR6, LRRN4, PDPK1, PZP, CCL19, MAP4K4, SPINDOC, CXCL8, ANGPTL2, CD83, FOXP3, UBAC2, STAC3, ERRFI1, PCSK2, MATR3, CAMK2N2, GAS2, SOS1, REEP3, LSM11, MUC5B, RBL2, SRI, WDR20, MOCS1, RNF146, FAM219B, OSGEP, CLEC17A, CD68, AQP4, CES1, PDIA4, TNC, CCL14, AVP, NT5DC2, AGMAT, RYR1, TCAP, DENND3, CEBPD, SHOX, BHMT, CD248, ASPM, ARL9, PEDS1, RNF10, THPO, PARP12, SMTN, EIF1, LMO4, ZMIZ2, NOS2, SRA1, FBXW7, PHETA1, SH3BGRL3, PDE7A, SLC6A6, KIRREL3, GGA1, NSG1, PKM, SLC3A2, CCDC78, R3HDM2, POGLUT3, SLC38A2, ARHGAP45, BORCS8, NLRX1, GOLGA6L6, TOP1, EGLN3, HEBP2, PRXL2A, ATP2A2, LRMDA, ZFP36L1, CFL2, TWF2, CBR1, ZP3, DAPK3, H3-3A, SYT12, USP2, ATRX, FBXL15, ATOX1, CRYAB, POLR2A, ZNF778, PINK1, IL21R, SPINT2, CH25H, DUSP22, PODXL, CDO1, TYSND1, ZNF770, IP6K2, EGFL7, C1QTNF3, VPS72, CCN1, ZNF771, CCNB1, NPM1, MYOM1, MAFF, HSPB8, TOMM20, COX7C, PRELID3B, FYRD1, CHAC1, AKIRIN2, CDKN1C, ORC4, PPDPF, IL1B, ABCF3, PC
